Paper: PMC7789535
Gene lists read by software from the paper's tables and supplementary files (Rummagene). Names were converted to human gene symbols, whatever the organism studied; row order is not kept.

Column: 12967_2020_Article_2689.nxml--Gene_symbol
Caption: interaction network between proteins coded by DEGs, which was comprised of 187 nodes and **3**  15 hub genes identified by five algorithms of cytoHubbaCXCL13CD52GZMACD27CEP55SKA3IL21RDLGAP5PRC1EOMESTTKCDCA8UHRF1KIAA0101FNBP1L
Genes (15): DLGAP5, UHRF1, CDCA8, CD52, IL21R, CXCL13, CEP55, FNBP1L, PCLAF, EOMES, CD27, GZMA, TTK, SKA3, PRC1
